Paper: PMC4838814
Source: Rummagene, which extracts columns of genes from supplementary tables. Genes are given as human symbols even where the study used another organism, and not in the table's order.

Column: fpls-07-00516.nxml--4
Caption: NormFinder, and BestKeeper. The comprehensive ranking order recommended by RefFinder was shown in Table **4**  Expression stability ranking of 10 candidate reference genesACTINα-TUBCYPGAPDHPP2A
Genes (5): GAPDH, PPIG, PTPA, TIPRL, UBC
